Paper: PMC11683328
Gene lists read by software from the paper's tables and supplementary files (Rummagene). Names were converted to human gene symbols, whatever the organism studied; row order is not kept.

Column: main.nxml-Table_2-Gene_name
Genes (15): ABCA1, ABCC8, ADIPOQ, CAPN10, CDKAL1, CDKN2A, FTO, HHEX, IGF2BP2, IL10, KCNJ11, KCNQ1, PPARG, SLC30A8, TCF7L2

Column: mmc1.docx-4-Gene
Genes (11): ADIPOQ, CAPN10, CDKAL1, CDKN2A, FTO, HHEX, IGF2BP2, KCNJ11, KCNQ1, SLC30A8, TCF7L2
